Gene lists read by software from the paper's tables and supplementary files (Rummagene). Names were converted to human gene symbols, whatever the organism studied; row order is not kept.

Genes (7): TBC1D15 TAP2 FAM117B ZBTB34 DNMT3B STEAP2 CDC42BPG
Column: 1471-2164-13-661.nxml--Involved_gene
Caption: this platform for batch retrieval. In MirSNP, all 3’UTR SNPs stored in dbSNP135 database (513,2**4**)  Experimentally validated miRNA-related SNPs found in MirSNPNBS1TNFAIP2MYCL1HLA-CMDM4BMPR1BHTR3EHTR1BFGF20HLA-GDHFRAGTR1ESR1SLITRK1

Genes (13): HLA-C HTR3E SLITRK1 ESR1 BMPR1B HLA-G FGF20 MDM4 DHFR HTR1B AGTR1 MYCL TNFAIP2
Column: 1471-2164-13-661.nxml--Target_gene

Paper: PMC3582533
